Paper: PMC7863897
Source: Rummagene, which extracts columns of genes from supplementary tables. Genes are given as human symbols even where the study used another organism, and not in the table's order.

Column: supp_RA120.014761_161398_1_supp_575435_qfhv77.xlsx-Vulcanoplot_LFQ_intensities-Unnamed_3
Caption: Supporting Information
Genes (781): A1CF, ABCA1, ABCB6, ABCC5, ABCF1, ACAD9, ACADVL, ACAT1, ACLY, ACO2, ACOT9, ACSL3, ACSL4, ACTN1, ACTN4, ACTR2, ACTR3, ADAM10, ADAM17, ADAM9, ADAR, ADCY6, AGPS, AGR2, AHCY, AHNAK, AIFM1, AIFM2, ALCAM, ALDH18A1, ALDH3A2, ALDOA, ALYREF, AMBP, ANO6, ANP32A, ANP32B, ANPEP, ANXA11, ANXA4, ANXA6, AP1B1, AP2A1, AP2B1, AP2M1, AP3D1, APLP2, APMAP, APOA1, APOB, APOE, ARFGEF1, ARHGEF2, ARPC2, ASGR1, ASGR2, ASL, ATAD3A, ATL3, ATP11A, ATP1A1, ATP1B1, ATP1B3, ATP2A2, ATP2B1, ATP2B2, ATP2B4, ATP5F1A, ATP5F1B, ATP5PO, ATP7B, AURKA, BCAM, BLMH, BRD3, BRIX1, BSG, BTAF1, C1QBP, C2orf72, C3, CA12, CADM1, CADM4, CALD1, CAND1, CANX, CAPN5, CAPZA1, CAPZA2, CAPZB, CASK, CBS, CCAR2, CCT2, CCT3, CCT4, CCT6A, CCT7, CCT8, CD151, CD276, CD302, CD38, CD44, CD46, CD63, CD81, CD99, CDC42, CDC42EP1, CDC50A, CDH1, CDH17, CDH2, CEACAM1, CEMIP2, CFL1, CGN, CHDH, CHP1, CKAP4, CKAP5, CLASP1, CLASP2, CLDN1, CLDND1, CLIC1, CLINT1, CLTA, CLTC, CLU, CNN3, CNOT1, CNOT12, CNOT2, CNOT3, COG1, COG3, COG4, COG5, COL1A1, COL1A2, COLGALT1, COPA, COPG1, CORO1C, CPD, CPOX, CPVL, CRKL, CSE1L, CSRP2, CSTB, CTNNA1, CTNNB1, CTNND1, CTR9, CTTN, CXADR, CYB5R3, CYP51A1, DAAM1, DAG1, DBN1, DCBLD2, DDB1, DDX17, DDX20, DDX21, DDX5, DDX56, DDX6, DECR1, DECR2, DEK, DHCR24, DHCR7, DHRS7, DHX15, DHX9, DLD, DLG1, DMD, DNAJA1, DNAJA3, DNAJB1, DNAJB11, DNAJC19, DNAJC5, DOCK7, DSC1, DSG1, DSP, DYNC1H1, DYNC1LI1, EBP, ECE1, ECI2, EDC4, EEF1B2, EEF1D, EEF1G, EEF2, EFTUD2, EGFR, EIF3A, EIF3B, EIF3F, EIF3I, EIF3L, EIF4A1, EIF4G1, EIF5B, ELAVL1, ELOC, ENAH, ENO1, ENPP1, EPB41L2, EPHB4, EPPK1, EPRS1, ERH, ERP29, ERP44, ESYT1, EWSR1, EXOC4, EYA3, F11R, FADS2, FAM120B, FAM151A, FAM234A, FASN, FASTKD4, FDFT1, FECH, FGA, FGB, FGG, FKBP11, FLII, FLNA, FLNB, FLRT3, FLVCR1, FN1, FTH1, FTL, FUS, FXR1, G3BP1, GALC, GANAB, GAPDH, GBF1, GCN1, GEMIN4, GFPT1, GIPC1, GJA1, GJB1, GNA11, GNA13, GNAI1, GNAI2, GNAI3, GNAQ, GNAS, GNB1, GNB2, GNG12, GNG5, GNPAT, GOLGA2, GOLGA7, GOLGB1, GOLIM4, GPC3, GRK1, GRN, GSR, GSTP1, GTF2F1, GTF2F2, GTF2I, H4C1, HADHA, HADHB, HDGFL2, HDLBP, HINT1, HMGA2, HMGCL, HMGCS1, HNRNPA0, HNRNPA2B1, HNRNPA3, HNRNPD, HNRNPF, HNRNPH1, HNRNPK, HNRNPL, HNRNPM, HNRNPU, HSD17B10, HSD17B11, HSD17B4, HSDL2, HSP90AA1, HSP90AB1, HSP90B1, HSPA5, HSPA8, HSPA9, HSPB1, HSPD1, HTATIP2, IARS1, IBA57, IDH2, IDH3B, IGF2BP1, IGSF1, IGSF8, IL1RAP, ILF2, ILF3, IMPDH2, INF2, INTS1, IPO5, IPO7, IPO9, IQGAP1, IQGAP2, ITGA1, ITGA2, ITGA5, ITGA6, ITGAV, ITGB1, ITGB5, ITPR2, IWS1, JAG1, JAGN1, JAK1, JUP, KHDRBS1, KIAA0319L, KIAA1671, KIF22, KLB, KPNA2, KPNB1, KRT1, KRT18, KRT6B, KTN1, LAD1, LEO1, LETM1, LGALS3, LGR4, LIG3, LIMA1, LIN7A, LIN7C, LMNA, LMO7, LRBA, LRCH3, LRP1, LRPAP1, LRPPRC, LRRC1, LRRC59, LRRFIP2, LUZP1, LYAR, LYZ, MACF1, MACO1, MAN1A1, MAP4, MAPK1, MARCKS, MARCKSL1, MARK2, MARK3, MATR3, MCCC2, MCM3, MCM5, MGRN1, MIA2, MIA3, MIF, MKI67, MLST8, MMS19, MON2, MPRIP, MPZL1, MRM2, MRPL14, MRPS35, MRPS7, MSMO1, MTDH, MTHFD1, MTOR, MYBBP1A, MYH10, MYH14, MYH9, MYL12B, MYL6, MYLK, MYO18A, MYO1B, MYO1C, MYO1D, MYO1E, MYO6, NAA50, NAALAD2, NAP1L1, NCSTN, NECTIN2, NECTIN3, NFS1, NIPSNAP1, NOL10, NOLC1, NONO, NOP56, NOSIP, NPM1, NQO1, NR3C1, NRP1, NSF, NT5DC2, NT5E, NTPCR, NTS, NUCLEOLIN, NUDT16L1, NUMA1, NUP155, NUP188, NUP205, NUP210, NUP214, NUP62, NUP88, NUP93, OGDH, OPA1, P4HB, PABPC1, PABPC4, PAF1, PALM2AKAP2, PARK7, PARP1, PC, PCBP1, PCBP2, PCM1, PCMT1, PDIA3, PDIA4, PDIA6, PDLIM5, PDXDC1, PECR, PFKL, PGAM5, PHB1, PHB2, PHGDH, PI4K2A, PIP4P1, PKM, PLD1, PLEC, PLIN2, PLIN3, PLOD3, PLXNB2, PLXND1, PODXL2, POLDIP2, POLDIP3, PPA2, PPIA, PPIB, PPP1CA, PPP1R12A, PPP2R1A, PPP2R1B, PPP6R1, PPP6R2, PPP6R3, PRDX1, PRDX2, PRDX3, PRDX4, PRKDC, PROM1, PRRC2C, PSMB5, PSMD2, PSPC1, PTBP1, PTBP3, PTGES2, PTGES3, PTGFRN, PTPRA, PTPRF, PVR, PYCR1, QPCTL, RAB10, RAB14, RAB34, RAC1, RACK1, RAI14, RAN, RANBP2, RANGAP1, RAVER1, RBBP4, RBM14, RBM33, RBM39, RCC2, RDH11, RELCH, RHBDF2, RHOB, RIF1, RNF149, ROBO1, RPA1, RPL10, RPL10A, RPL11, RPL12, RPL13, RPL14, RPL15, RPL18, RPL18A, RPL19, RPL21, RPL22, RPL23, RPL23A, RPL24, RPL27A, RPL28, RPL29, RPL3, RPL32, RPL37A, RPL4, RPL6, RPL7, RPL7A, RPL8, RPL9, RPLP2, RPN1, RPS11, RPS12, RPS13, RPS14, RPS15A, RPS16, RPS17, RPS18, RPS19, RPS2, RPS20, RPS23, RPS25, RPS27, RPS27L, RPS28, RPS3, RPS3A, RPS6, RPS6KA3, RPS8, RPS9, RPSA, RRAS2, RRBP1, RRP12, RTCB, RTF1, RTN4, RUVBL1, RUVBL2, S100A6, S100A9, S100P, SCAMP2, SCAMP3, SCARB1, SCARB2, SCCPDH, SCD, SCML2, SCO2, SCRIB, SCYL2, SDC1, SDC2, SDHA, SDHB, SEC22B, SEC61A1, SEMA4G, SERBP1, SERPINH1, SF3B1, SF3B2, SF3B3, SFPQ, SHMT2, SKP1, SLC12A7, SLC16A1, SLC16A3, SLC16A7, SLC19A1, SLC19A2, SLC19A3, SLC1A4, SLC1A5, SLC20A2, SLC25A3, SLC29A2, SLC2A1, SLC30A1, SLC31A1, SLC38A3, SLC39A10, SLC39A14, SLC39A6, SLC3A2, SLC43A1, SLC44A1, SLC44A2, SLC4A7, SLC5A6, SLC6A11, SLC7A2, SLIRP, SLX9, SNAP23, SND1, SNRPF, SNTB1, SNU13, SNX33, SPAG5, SPATS2L, SPTAN1, SPTBN1, SPTBN2, SQLE, SQOR, SQSTM1, SRPRB, SRRM2, SRSF1, SRSF2, SRSF3, SRSF4, SRSF5, SRSF6, SRSF7, SSBP1, SSR4, SSRP1, ST6GAL1, STEAP1, STOM, STT3B, STUB1, STX12, STX3, STX4, STX7, STXBP3, SUB1, SUPT16H, SUPT5H, SYMPK, SYNCRIP, SYT2, TCAF1, TCOF1, TCP1, TECR, TENM2, TF, TFRC, TGFBI, THRAP3, TIMM44, TJP2, TKT, TM4SF1, TMEM109, TMEM200A, TMEM214, TMEM97, TMOD3, TMPO, TMX1, TMX2, TOP1, TPX2, TRAP1, TRIM21, TRIM28, TRIR, TRRAP, TSN, TSPAN14, TTI1, TTN, TUBB, TUBB2A, TUBB6, TUFM, TXN, TXNDC5, U2AF1, UBA5, UBAP2L, UBR4, UBTF, UCHL1, USO1, UTP20, VAC14, VAMP5, VAPA, VAPB, VARS1, VASN, VASP, VCP, VDAC1, VIL1, VIM, XPO1, XPO5, XRCC5, XRCC6, XRN2, YBX1, YWHAQ, YWHAZ, ZC3HAV1, ZC3HAV1L, ZDHHC5, ZRANB2, ZYX

Column: supp_RA120.014761_161398_1_supp_575436_qyhv77.xlsx-Sheet1-T_Gene_names
Caption: Supporting Information
Genes (1388): A1CF, A2M, A2ML1, AAAS, AAGAB, AARS1, ABCA1, ABCB6, ABCC5, ABCD3, ABCF1, ABHD12, ACAA1, ACAD9, ACADSB, ACADVL, ACAT1, ACLY, ACO2, ACOT7, ACOT9, ACSL3, ACSL4, ACSS3, ACTBL2, ACTN1, ACTN4, ACTR2, ACTR3, ADAM10, ADAM17, ADAM9, ADAR, ADCY6, ADCY9, ADD1, ADGRG6, ADRM1, AFF4, AGK, AGPS, AGR2, AHCY, AHNAK, AIFM1, AIFM2, AIMP2, AIP, AKR1D1, ALB, ALCAM, ALDH18A1, ALDH1A1, ALDH3A2, ALDH8A1, ALDOA, ALOX12B, ALYREF, AMBP, AMIGO2, AMT, ANKRD28, ANKRD52, ANO6, ANP32A, ANP32B, ANPEP, ANXA11, ANXA4, ANXA6, ANXA7, AP1B1, AP2A1, AP2B1, AP2M1, AP3D1, APEX1, API5, APLP2, APMAP, APOA1, APOA4, APOB, APOE, APOH, ARFGEF1, ARFGEF2, ARG1, ARHGAP15, ARHGEF1, ARHGEF2, ARPC1B, ARPC2, ARPC3, ARPC5L, ASGR1, ASGR2, ASL, ATAD3A, ATAD3B, ATG2A, ATL3, ATP11A, ATP1A1, ATP1B1, ATP1B3, ATP2A2, ATP2B1, ATP2B2, ATP2B4, ATP5F1A, ATP5F1B, ATP5F1C, ATP5F1D, ATP5IF1, ATP5ME, ATP5MK, ATP5PB, ATP5PO, ATP6V1A, ATP7B, AUP1, AURKA, AURKB, AZGP1, BAG2, BAIAP2L1, BANF1, BCAM, BCLAF1, BLMH, BLVRA, BRD2, BRD3, BRD4, BRIX1, BSG, BTAF1, BTF3, C11orf98, C19orf47, C1QBP, C2orf72, C3, CA12, CADM1, CADM4, CALD1, CALML3, CALML5, CALR, CAND1, CANX, CAP1, CAPN5, CAPNS1, CAPZA1, CAPZA2, CAPZB, CASK, CASP14, CAT, CBS, CCAR2, CCDC124, CCR6, CCT2, CCT3, CCT4, CCT5, CCT6A, CCT7, CCT8, CD151, CD276, CD302, CD38, CD44, CD46, CD63, CD7, CD81, CD99, CD99L2, CDC42, CDC42EP1, CDC42SE2, CDC50A, CDC73, CDH1, CDH17, CDH2, CDSN, CEACAM1, CEMIP2, CES1, CFL1, CGN, CHCHD1, CHDH, CHP1, CHST13, CIRBP, CKAP2, CKAP4, CKAP5, CLASP1, CLASP2, CLCC1, CLDN1, CLDND1, CLGN, CLIC1, CLINT1, CLPX, CLTA, CLTC, CLU, CMC1, CMTM3, CMTM7, CNN3, CNOT1, CNOT11, CNOT12, CNOT2, CNOT3, CNOT7, CNOT8, CNOT9, CNP, COA6, COG1, COG2, COG3, COG4, COG5, COG6, COG7, COG8, COL18A1, COL1A1, COL1A2, COL26A1, COL3A1, COLGALT1, COPA, COPB1, COPG1, COPZ1, CORO1C, CORO2A, COX17, CPD, CPNE1, CPOX, CPPED1, CPS1, CPVL, CRKL, CSDE1, CSE1L, CSRP2, CSTA, CSTB, CTNNA1, CTNNAL1, CTNNB1, CTNND1, CTR9, CTSV, CTTN, CTTNBP2, CUL4A, CXADR, CYB5B, CYB5R3, CYCS, CYP51A1, DAAM1, DAG1, DAP3, DAZAP1, DBN1, DCAF4L2, DCBLD1, DCBLD2, DCD, DCP1A, DCTPP1, DCXR, DDB1, DDOST, DDX1, DDX17, DDX20, DDX21, DDX28, DDX39A, DDX5, DDX56, DDX6, DECR1, DECR2, DEK, DHCR24, DHCR7, DHRS7, DHX15, DHX9, DIPK2A, DKC1, DLAT, DLD, DLG1, DLST, DMAP1, DMBT1, DMD, DNAAF5, DNAJA1, DNAJA3, DNAJB1, DNAJB11, DNAJB9, DNAJC13, DNAJC19, DNAJC5, DOCK7, DPY30, DRG1, DSC1, DSC2, DSC3, DSG1, DSP, DSTN, DUSP9, DYNC1H1, DYNC1LI1, EBP, ECE1, ECHS1, ECI2, ECM1, EDC4, EEF1B2, EEF1D, EEF1G, EEF2, EFR3A, EFTUD2, EGFR, EHD1, EIF2S2, EIF3A, EIF3B, EIF3D, EIF3F, EIF3G, EIF3H, EIF3I, EIF3L, EIF3M, EIF4A1, EIF4B, EIF4E, EIF4G1, EIF4G2, EIF5B, EIF6, ELAVL1, ELOC, ENAH, ENO1, ENPP1, EP400, EPB41L2, EPB41L5, EPHA5, EPHB4, EPHX1, EPPK1, EPRS1, ERAL1, ERBB2, ERH, ERP29, ERP44, ESYT1, ETFA, ETNPPL, EWSR1, EXOC4, EYA3, F11R, FABP5, FADS1, FADS2, FAF2, FAM120A, FAM120B, FAM151A, FAM234A, FASN, FASTKD2, FASTKD4, FASTKD5, FDFT1, FDPS, FECH, FGA, FGB, FGFR4, FGG, FGL1, FKBP11, FKBP5, FLG, FLG2, FLII, FLNA, FLNB, FLOT2, FLRT3, FLVCR1, FN1, FNDC3B, FRMD4B, FTH1, FTL, FUBP3, FUS, FXR1, G3BP1, GALC, GANAB, GAPDH, GART, GATA4, GATM, GBA1, GBF1, GCN1, GDI2, GEMIN4, GFAP, GFPT1, GGCX, GGH, GIGYF2, GIPC1, GIPC2, GJA1, GJB1, GLDC, GLO1, GLS, GNA11, GNA13, GNAI1, GNAI2, GNAI3, GNAQ, GNAS, GNB1, GNB2, GNG12, GNG4, GNG5, GNL2, GNPAT, GNPNAT1, GOLGA2, GOLGA7, GOLGB1, GOLIM4, GOLM1, GPAM, GPATCH2L, GPC3, GPI, GPN1, GPX7, GRB2, GRK1, GRN, GSDMA, GSK3B, GSN, GSR, GSTP1, GTF2F1, GTF2F2, GTF2I, H1-1, H1-5, H3C15, H4C1, HACD3, HADHA, HADHB, HAL, HAT1, HAVCR1, HCFC1, HDGFL2, HDHD3, HDHD5, HDLBP, HEATR1, HECTD1, HINT1, HM13, HMGA2, HMGB2, HMGCL, HMGCR, HMGCS1, HMGN1, HNRNPA0, HNRNPA2B1, HNRNPA3, HNRNPAB, HNRNPD, HNRNPDL, HNRNPF, HNRNPH1, HNRNPK, HNRNPL, HNRNPM, HNRNPR, HNRNPU, HNRNPUL1, HP1BP3, HRNR, HSD17B10, HSD17B11, HSD17B12, HSD17B4, HSDL2, HSP90AA1, HSP90AB1, HSP90B1, HSPA5, HSPA8, HSPA9, HSPB1, HSPD1, HTATIP2, HTT, IARS1, IARS2, IBA57, ICAM1, IDH1, IDH2, IDH3A, IDH3B, IGF2BP1, IGF2R, IGHMBP2, IGSF1, IGSF3, IGSF8, IL1RAP, ILF2, ILF3, IMMT, IMPDH2, INF2, INTS1, INTS5, IPO11, IPO5, IPO7, IPO9, IQGAP1, IQGAP2, ISOC2, IST1, ITGA1, ITGA2, ITGA5, ITGA6, ITGAV, ITGB1, ITGB5, ITGB6, ITIH2, ITM2B, ITPR2, ITPRID2, IVL, IWS1, JAG1, JAGN1, JAK1, JUP, KHDRBS1, KHSRP, KIAA0319L, KIAA1671, KIF11, KIF22, KIFC1, KLB, KLK5, KPNA2, KPNA4, KPNB1, KRT1, KRT10, KRT13, KRT14, KRT16, KRT17, KRT18, KRT19, KRT2, KRT23, KRT25, KRT3, KRT4, KRT5, KRT6A, KRT6B, KRT6C, KRT76, KRT77, KRT78, KRT8, KRT80, KRT84, KRT9, KTN1, LAD1, LAS1L, LASP1, LCP1, LDHB, LDLR, LEO1, LETM1, LGALS3, LGALS7, LGR4, LIG3, LIMA1, LIN28B, LIN7A, LIN7C, LIPT2, LMBRD1, LMF2, LMNA, LMNB1, LMO7, LNPEP, LRBA, LRCH3, LRP1, LRPAP1, LRPPRC, LRRC1, LRRC59, LRRFIP2, LSM3, LSR, LTF, LTN1, LUC7L3, LUZP1, LYAR, LYZ, MACF1, MACO1, MAD2L1, MAGEB2, MAN1A1, MANF, MAP4, MAPK1, MARCKS, MARCKSL1, MARK2, MARK3, MAT2A, MATR3, MAVS, MCAM, MCCC2, MCM2, MCM3, MCM4, MCM5, MCM6, MCM7, MDH1, MDN1, MFGE8, MFSD2B, MGRN1, MIA2, MIA3, MIF, MKI67, MLST8, MMAB, MMP14, MMP15, MMS19, MOGS, MON2, MPG, MPRIP, MPZL1, MRM2, MRPL13, MRPL14, MRPL4, MRPL49, MRPL58, MRPS30, MRPS35, MRPS7, MRTO4, MSMO1, MTDH, MTHFD1, MTHFD1L, MTHFD2, MTOR, MTUS1, MVK, MXRA8, MYBBP1A, MYH10, MYH14, MYH9, MYL12B, MYL6, MYL6B, MYLK, MYO18A, MYO1A, MYO1B, MYO1C, MYO1D, MYO1E, MYO6, NAA50, NAALAD2, NACA, NAMPT, NANS, NAP1L1, NAP1L4, NAPA, NCAPD2, NCCRP1, NCSTN, NDUFAF6, NECTIN2, NECTIN3, NELFB, NES, NFS1, NHERF2, NIPSNAP1, NMD3, NOC2L, NOC3L, NOL10, NOLC1, NOM1, NONO, NOP2, NOP56, NOP58, NOP9, NOSIP, NPM1, NQO1, NR3C1, NRCAM, NRP1, NSDHL, NSF, NT5DC2, NT5E, NTPCR, NTS, NUCLEOLIN, NUDC, NUDT16L1, NUDT21, NUMA1, NUP107, NUP153, NUP155, NUP160, NUP188, NUP205, NUP210, NUP214, NUP35, NUP50, NUP54, NUP62, NUP85, NUP88, NUP93, NUP98, OCLN, OGDH, OPA1, OXA1L, P2RX4, P4HB, PABPC1, PABPC4, PACSIN3, PAF1, PAFAH1B2, PAICS, PAK4, PALM2AKAP2, PALS1, PANK1, PARK7, PARP1, PATL1, PC, PCBP1, PCBP2, PCDHGA2, PCDHGB1, PCLAF, PCM1, PCMT1, PDAP1, PDE11A, PDE4C, PDE8A, PDIA3, PDIA4, PDIA5, PDIA6, PDLIM5, PDS5A, PDXDC1, PECR, PELO, PERP, PFAS, PFKL, PFKP, PFN1, PFN2, PGAM1, PGAM5, PGM1, PGRMC2, PHB1, PHB2, PHGDH, PHYH, PI4K2A, PICALM, PIN1, PIP, PIP4P1, PKM, PKP1, PKP2, PLD1, PLD2, PLEC, PLEKHA5, PLIN2, PLIN3, PLOD1, PLOD3, PLXNB2, PLXND1, PMS1, PNKD, PNN, PNP, PODXL2, POF1B, POLDIP2, POLDIP3, POLR2H, POLR3A, POM121C, PON2, PPA2, PPFIBP1, PPIA, PPIB, PPIL2, PPP1CA, PPP1CB, PPP1R12A, PPP1R9B, PPP2R1A, PPP2R1B, PPP6R1, PPP6R2, PPP6R3, PRDX1, PRDX2, PRDX3, PRDX4, PRKCSH, PRKDC, PROM1, PRPF19, PRPF8, PRRC2C, PSEN1, PSMA5, PSMA6, PSMB1, PSMB5, PSMC5, PSMD13, PSMD2, PSMD7, PSME1, PSPC1, PTBP1, PTBP3, PTGES2, PTGES3, PTGFRN, PTPRA, PTPRF, PVR, PYCR1, PYCR2, QPCTL, RAB10, RAB14, RAB1A, RAB1B, RAB21, RAB34, RAB5B, RAB7A, RABL3, RAC1, RACK1, RAE1, RAI14, RALA, RALY, RAN, RANBP17, RANBP2, RANGAP1, RARS1, RARS2, RAVER1, RB1CC1, RBBP4, RBBP7, RBM14, RBM25, RBM3, RBM33, RBM39, RCC1, RCC2, RDH11, RDH14, RELCH, RHBDF1, RHBDF2, RHOB, RICTOR, RIF1, RNF128, RNF149, ROBO1, RP2, RPA1, RPA3, RPAP1, RPL10, RPL10A, RPL11, RPL12, RPL13, RPL14, RPL15, RPL18, RPL18A, RPL19, RPL21, RPL22, RPL23, RPL23A, RPL24, RPL27, RPL27A, RPL28, RPL29, RPL3, RPL30, RPL31, RPL32, RPL35, RPL37A, RPL38, RPL4, RPL5, RPL6, RPL7, RPL7A, RPL8, RPL9, RPLP1, RPLP2, RPN1, RPN2, RPS11, RPS12, RPS13, RPS14, RPS15A, RPS16, RPS17, RPS18, RPS19, RPS2, RPS20, RPS21, RPS23, RPS24, RPS25, RPS27, RPS27L, RPS28, RPS3, RPS3A, RPS5, RPS6, RPS6KA3, RPS8, RPS9, RPSA, RPUSD3, RRAS2, RRBP1, RRM1, RRP12, RRP1B, RTCB, RTF1, RTN4, RUVBL1, RUVBL2, S100A10, S100A11, S100A12, S100A14, S100A16, S100A6, S100A8, S100A9, S100P, SACM1L, SAMM50, SARS2, SART1, SBSN, SCAMP1, SCAMP2, SCAMP3, SCAMP4, SCARB1, SCARB2, SCCPDH, SCD, SCFD1, SCML2, SCO2, SCP2, SCRIB, SCYL2, SDC1, SDC2, SDC4, SDHA, SDHB, SEC13, SEC16A, SEC22B, SEC23A, SEC24C, SEC61A1, SEC61B, SEH1L, SEMA4G, SERBP1, SERINC1, SERINC5, SERPINA1, SERPINA12, SERPINB1, SERPINB12, SERPINB13, SERPINB7, SERPINH1, SF3A1, SF3A2, SF3A3, SF3B1, SF3B2, SF3B3, SFPQ, SHMT2, SIPA1L3, SKIC8, SKP1, SLC12A2, SLC12A7, SLC16A1, SLC16A3, SLC16A7, SLC19A1, SLC19A2, SLC19A3, SLC1A4, SLC1A5, SLC20A2, SLC22A9, SLC25A11, SLC25A3, SLC25A42, SLC26A2, SLC29A1, SLC29A2, SLC2A1, SLC30A1, SLC31A1, SLC35E1, SLC38A2, SLC38A3, SLC39A10, SLC39A14, SLC39A6, SLC3A2, SLC43A1, SLC44A1, SLC44A2, SLC4A7, SLC5A6, SLC6A11, SLC6A6, SLC7A10, SLC7A2, SLC7A5, SLC7A6, SLCO1B3, SLCO4C1, SLIRP, SLX9, SMAP1, SMARCA4, SMARCC1, SMARCC2, SMC3, SMN1, SMPD4, SMPDL3B, SNAP23, SND1, SNRPD1, SNRPD2, SNRPD3, SNRPF, SNTB1, SNU13, SNX33, SOD1, SOD2, SORCS2, SPAG5, SPATS2L, SPCS2, SPECC1, SPICE1, SPTAN1, SPTB, SPTBN1, SPTBN2, SPTLC1, SQLE, SQOR, SQSTM1, SREBF1, SREBF2, SRPRB, SRRM1, SRRM2, SRRT, SRSF1, SRSF2, SRSF3, SRSF4, SRSF5, SRSF6, SRSF7, SSBP1, SSR4, SSRP1, ST6GAL1, STAU1, STEAP1, STOM, STRAP, STT3B, STUB1, STX12, STX3, STX4, STX7, STXBP3, SUB1, SUGP2, SUPT16H, SUPT5H, SVIP, SYCP2, SYMPK, SYNCRIP, SYPL1, SYT2, TACSTD2, TAF6L, TBC1D5, TCAF1, TCF3, TCOF1, TCP1, TECR, TENM2, TES, TF, TFRC, TGFBI, TGFBR2, TGM1, TGM3, TGM6, THBS1, THBS4, THRAP3, TIMM44, TIMM50, TJP1, TJP2, TKT, TLN1, TM4SF1, TM9SF2, TMA16, TMBIM1, TMED10, TMED9, TMEM106B, TMEM109, TMEM192, TMEM200A, TMEM214, TMEM33, TMEM43, TMEM97, TMOD3, TMPO, TMX1, TMX2, TNFRSF10A, TNPO1, TNS2, TOLLIP, TOMM40, TOP1, TPD52L2, TPI1, TPM3, TPM4, TPR, TPRN, TPX2, TRABD, TRAP1, TRIM21, TRIM24, TRIM28, TRIP12, TRIR, TRMT10C, TRRAP, TSC2, TSFM, TSN, TSPAN14, TSPAN33, TSPAN6, TSPAN7, TSPAN9, TTI1, TTN, TTR, TTYH3, TUBB, TUBB2A, TUBB2B, TUBB6, TUFM, TXN, TXNDC12, TXNDC5, U2AF1, U2AF2, UBA1, UBA5, UBAP2L, UBE2I, UBR4, UBTF, UBXN4, UCHL1, UFL1, UPF1, USO1, UTP14C, UTP20, UTRN, VAC14, VAMP5, VAMP8, VAPA, VAPB, VARS1, VASN, VASP, VAT1, VAV1, VCL, VCP, VDAC1, VDAC2, VDAC3, VIL1, VIM, VPS13A, VPS13C, VPS51, VTI1B, VTN, WDR13, XPO1, XPO5, XRCC5, XRCC6, XRN2, YBX1, YIPF6, YTHDC1, YWHAB, YWHAE, YWHAQ, YWHAZ, ZC3H11A, ZC3HAV1, ZC3HAV1L, ZDHHC20, ZDHHC5, ZG16B, ZNF207, ZRANB2, ZYX
